Gene lists read by software from the paper's tables and supplementary files (Rummagene). Names were converted to human gene symbols, whatever the organism studied; row order is not kept.

Genes (9): BDKRB2, CACNA1C, KCNJ1, LUC7L2, NEDD4L, NPHS1, NPPA, STK39, WNK1
Column: medicina-61-00156.nxml-Table_1-Gene; medicina-61-00156.nxml-Table_3-Gene

Paper: PMC11766771
